Gene lists read by software from the paper's tables and supplementary files (Rummagene). Names were converted to human gene symbols, whatever the organism studied; row order is not kept.

Genes (11): AACS ANXA6 AREL1 CEND1 DIRAS2 HSPB1 MVD RPH3A THOP1 TUBB4A VIM
Column: fnagi-16-1511668.nxml-Table_2-Gene_symbol

Paper: PMC11770030
